Source: Rummagene, which extracts columns of genes from supplementary tables. Genes are given as human symbols even where the study used another organism, and not in the table's order.

Genes (20): ANKH, ANKRD30BL, CCDC15, CLIP3, CRYM, GFI1, GRAMD2A, IL17RD, KPNA5, KRCC1, MCF2L, PMPCB, PPP1R13L, RPS13, SNX6, SPDYE8, SPRYD3, SUCO, TMEM190, WHRN
Column: 13148_2021_1075_MOESM2_ESM.xlsx-a_Processing_speed-Unnamed_2
Caption: in cognitive abilities are presented in Table 1 and suggestive findings in Additional file **2**  Additional file 2. Suggestive epigenome-wide associations of DNA methylation and level and change in cognitive abilities. Suggestive (p < 10–5) associations from epigenome-wide analyses of DNA methylation and level and change in processing speed, verbal and spatial ability, episodic and working memory, and general cognitive ability, in the total sample, followed by results between and within twin pairs

Genes (13): BRAT1, CUL5, CUX1, GFRA2, HOXC12, KLF15, MSMO1, RPH3AL, SANBR, SLC9A5, TSNARE1, VAX2, ZDHHC11
Column: 13148_2021_1075_MOESM2_ESM.xlsx-c_Spatial_ability-Unnamed_2

Genes (12): ASCL1, BRAT1, CTSA, DEAF1, H6PD, HPS6, MAGI1, MRAP2, MTA1, PITPNC1, SCAMP4, SLC46A1
Column: 13148_2021_1075_MOESM2_ESM.xlsx-d_Episodic_memory-Unnamed_2

Genes (30): CRYM, GPS1, IDH2, IFFO1, KIF14, MAPRE3, MCF2L, MEN1, MMEL1, NCAPH2, NEK8, NIFK, NUB1, OVCA2, PALD1, PCM1, PDE4A, PLAG1, PPIP5K1, QSER1, RHPN1, SACK1D, SBNO2, SLC12A7, STRADA, TBCD, TERT, TMEM183A, WNT10B, ZDHHC2
Column: 13148_2021_1075_MOESM2_ESM.xlsx-e_Working_memory-Unnamed_2

Genes (20): ANKRD30BL, CRYM, DYNC2I1, ERCC6, GRAMD2A, IL17RA, KDM2A, NEK10, NRXN3, PARD6G, PPP1R13L, RPS13, SERINC5, SLC12A7, SUCO, TTYH3, VARS1, ZDHHC11, ZNF274, ZNF706
Column: 13148_2021_1075_MOESM2_ESM.xlsx-f_General_cognition-Unnamed_2

Paper: PMC8061224
